Paper: PMC5668280
Gene lists read by software from the paper's tables and supplementary files (Rummagene). Names were converted to human gene symbols, whatever the organism studied; row order is not kept.

Column: 41598_2017_15186_MOESM2_ESM.xls-S2_Table-Unnamed_5
Caption: Total RNA was extracted with TRIzol reagent (Invitrogen). RT-PCR was performed using **1**  Supplementary Tables
Genes (335): ACIN1, GPATCH4, ARID1A, HIP1, RMND5A, LMAN2L, FGF2, RRP1B, QKI, RRP1, HMMR, ASMTL, SERPINH1, ZC3H14, ATAD3B, SMARCD1, NDRG3, ZGPAT, DIAPH3, ATAD3A, ARID1B, ZC3HAV1L, BTN2A1, ASNS, ZFR, CCN2, GTF2H1, ECI2, GSTM2, EPB41L2, FBXO6, TSC22D2, RAB2B, CHTOP, MYH10, CTAG1A, ERO1B, BOP1, FAM9C, ISG15, MAP1LC3A, SLC25A17, SDF4, ARMC6, TMEM192, SLC2A3, MTO1, UBE2G1, VIM, LRP10, SLC4A2, HMCES, KEAP1, RALY, NEFH, HSPB1, ARMC9, WDR44, MGMT, AKAP8L, NEFL, WDR33, CCDC134, HNRNPA3, PLD3, CDYL, JAM3, CRMP1, LSG1, WARS2, RPIA, CZIB, MAOA, RDH10, PLBD1, ARL13B, ERCC2, PEX3, EEF1A2, WAPL, APOE, DIRAS2, MRC2, ERCC3, APOBEC3B, SHPK, MAGEA4, DNAJB4, ANKMY2, RIPK1, FRYL, MAGEA9, WDR43, KIFC1, PLCG2, BPNT1, SLC7A1, POGLUT3, MAGEA1, SUZ12, RBM6, SEPTIN3, ACSF2, CHCHD6, IGF2R, FSD1, GSTM3, DAXX, RANBP9, STOM, SIPA1, SEMA4C, RNF170, TRIP6, KIF2C, BRMS1L, NES, TMEM128, DIPK2A, GCFC2, SEC61A2, MAP1S, CAND2, MRGBP, H1-5, NSA2, UPP1, NUP153, TP53BP1, LYAR, CNNM4, CBFB, HOXA5, DPCD, TGFB1, TOMM40L, ACAP2, PITPNB, TUBB2B, RBM27, SOAT1, BAIAP2, ATG4B, HMOX1, HLA-B, SLC25A33, PPIP5K2, GPD2, PANK4, HNRNPC, ARHGAP18, EDC3, CDC20, KDM3A, TMEM33, LRP1, NR2F6, DFFA, RAB8B, NME7, RAB23, GLIPR2, TERF2IP, TENT2, STX7, TMT1B, DNLZ, SLC25A20, PPP2R1B, GPHRA, NOL12, GCAT, EFHD2, DNAJB14, RAB24, CPNE8, PCBP4, GATAD2A, RNF114, WDR55, TAF6, COIL, NOC3L, YWHAH, POLDIP3, TPX2, ARMCX3, SHCBP1, PFKFB3, BRD8, C1orf50, RMND1, GRPEL1, MLF2, EOGT, CT45A2, ALDOC, BRD4, PFKM, P3H3, STK26, TACC3, DHDDS, SCAF11, MAGEA10, PKP2, POFUT2, ISYNA1, HEATR1, DHPS, NAB2, ASF1A, KIDINS220, GNPDA1, DDAH2, SRSF10, L3HYPDH, RAB27A, RRP15, NAGA, TYMP, LYPLA2, GRPEL2, CBS, POMGNT2, CCDC50, GUF1, SPRYD7, ZNF326, IGF2BP2, IGF2BP3, GGA3, PDCL, SRGAP2, PRDX2, MTAP, NME6, PLIN2, QPRT, TFIP11, UROD, TTC1, CENPE, CNN3, DHCR24, RTF1, CDK6, RAB6B, RCN3, FBXO2, CPSF1, NUSAP1, PTK7, ZNF217, ZBTB35, MAPRE2, UTP4, SDCBP, SON, CWC22, ADPRS, CKB, TSPYL2, TAF4, KRI1, ACOX3, RBM5, WDR12, RBM34, LPCAT2, ANXA6, TRIO, WFS1, ANO6, PHGDH, EP300, CCNT1, PCYOX1L, DDX52, BAK1, MAP2, PROCR, ASPHD1, MORC3, PRKAG2, FHL1, ENAH, PNN, CNN2, RBFOX2, TRMT1, DMAP1, DPYSL3, NOL11, ARHGAP17, GJA1, RCC1, FIP1L1, MCUR1, SUOX, MFAP1, TMEM41B, NOTCH2, ALG10, ACAD11, ABCC5, GLO1, STBD1, ANLN, MACROD1, CPVL, ASL, HLA-A, ALG8, HEBP2, LRWD1, TRIP10, PRRC2A, ABRACL, THOC5, CPSF4, SPART, SEZ6L2, COL6A1, SPRY4, FKBP5, CAP2, PPT1, CES1, AKAP8, HDGFL2, FTSJ3, CROT, SLC29A1, PISD

Column: 41598_2017_15186_MOESM2_ESM.xls-S3_Table-Unnamed_5
Caption: Total RNA was extracted with TRIzol reagent (Invitrogen). RT-PCR was performed using **1**  Supplementary Tables
Genes (348): SLC12A7, MCCC2, AKR1B1, PKM, SDCBP2, CD55, ABCB10, TESC, CNOT8, GOLGA3, DYNLT1, SLC38A10, CPS1, CYB5A, NRP2, B4GALT1, ALDH3B1, RIMKLB, ESYT2, FMNL1, MYO1B, CAMK2D, CAVIN1, HINT1, PARVA, SPECC1, COASY, ATP1B1, DSP, CLP1, CD46, DTWD1, CYP24A1, CEMIP2, MYOF, PDXDC1, ARHGAP10, ISOC2, PALLD, CTNNB1, NLRP2, S100A10, RRP8, DCBLD2, TOR4A, CA12, BET1, CIAO2A, EXOC8, KRR1, PTMA, AHNAK2, NDUFB5, POLA1, C3, ATP2B1, G6PD, PTGES, PMM2, BCAM, HKDC1, DTX3L, ARFIP2, CD44, TRIM16, IAH1, LENG9, FOCAD, ANAPC2, JUP, NHERF2, ITGA3, MTG1, GDA, ST3GAL4, CISD1, SPATS2L, CAT, ABCG2, TKFC, CAD, POLR3E, ACTN4, PCBD1, DNAJC5, PDE3A, BACC1, NIBAN2, SLC33A1, AKR1C1, ABCC1, SHMT1, ERGIC1, AKR1C3, ENO2, ASAH1, CEACAM6, SCEL, ITGA2, ALDH3A1, KLF13, PLCL1, EPPK1, SH3KBP1, MYO18A, PLCD3, TCIRG1, NCOA5, GCNT3, PLOD2, LIG1, MUC1, CNTN1, CDH11, MUC13, PON3, MLYCD, INPP5D, F11R, SEC61B, PARP14, CD151, TUBA4A, GPX2, COX6B1, ALDH2, TRAPPC1, CYP2S1, LLPH, PTGR3, CLU, UGDH, AKR1C2, MBLAC2, SPOUT1, TBC1D2, ANXA8, PAXX, PGM2L1, AGR2, AKR1B10, USP19, PPP2R2A, PIN4, MUC5AC, EPB41L1, EXOC6, GPC1, CD59, TANC1, THEM6, LPGAT1, ASS1, MYL6, STAU2, PODXL, SERPINB9, PKP3, FLNA, APTX, EPS8, RNPEP, GPRC5A, STAT5B, NNT, COMMD1, EPHX1, BAG5, GLCE, PSIP1, PHPT1, SETD3, TMOD3, DSG2, SLC2A1, VAMP8, GOLGA1, FLNB, MTMR2, AIFM2, SMAD2, DPP7, SMARCA2, SLC3A2, CAST, ABCC2, FAM177A1, TRMU, MAP2K3, MCAM, MGST1, DPY19L1, MGST3, TMED3, PDLIM5, VIPAS39, CLDN1, OAS1, ITGB5, BRI3BP, HPCAL1, CLN6, NDUFAB1, LGALS3BP, FAM120A, SLC35A2, PLEC, CTSZ, ALDH5A1, TNS3, MAP7, SLC30A1, PAPSS2, EGFR, PC, MTARC1, GALE, TOP2A, S100A16, OCIAD2, PYGB, NCEH1, FNBP1L, TES, NUCB1, AGRN, ADGRG1, CTNNA1, ITPRIP, NDUFA11, RAB27B, CAPG, S100A4, NQO1, CHRAC1, ERMP1, ITGB4, NDUFB8, SERPINB1, QNG1, CPLX2, TBC1D23, SELENOF, SYNRG, GOLM1, TGM2, IGF1R, GLB1, RIDA, DHRSX, NEK9, CPM, CAPN2, COX5A, NUB1, SACK1A, ITGA6, TKT, MCU, GTPBP8, MT-CO1, GRB7, ASPH, RBM47, IL18, PTPRJ, RPL22L1, DCAKD, CAV1, AGMAT, UNC13D, EPS8L2, CTNNA2, BAG1, PDZD8, MICU2, PDK4, CYP4F11, RPLP1, L1CAM, MLKL, NDUFS5, LANCL1, CHMP2A, PARP4, LZTFL1, PXN, LRATD2, NT5C, CST3, POLA2, ANXA3, SLC27A2, EMC10, CAVIN2, DUSP23, CTSD, TMEM87A, RPS29, OAS3, MET, RPLP2, SULT1A1, ITPR3, INF2, CDH1, S100A3, SSRP1, KIF13A, DDX3Y, MT-CO2, S100A11, SLC35F6, SDC4, TRAF2, POLR2D, KYNU, BASP1, COXFA4, LLGL2, NQO2, TGFBI, RHOF, CA2, MYO1C, ARHGAP12, ALDH6A1, CD109, ALCAM, FADS2, UNC93B1, POLE3, DOCK5, NNMT, DNM1, HAUS5, TNS4, GSDME, PCSK9, EPCAM, TST, ME1, TRIM56, ANXA2, ME3, BCKDHA, AKAP13, SERPINB5
